Paper: PMC4304833
Gene lists read by software from the paper's tables and supplementary files (Rummagene). Names were converted to human gene symbols, whatever the organism studied; row order is not kept.

Column: mmc1.docx-0-motif_match
Caption: Supplementary dataThis document contains supplementary figures and tables
Genes (24): RFX5 NHLH1 KLF5 SP2 SP1 PPARG CTCF STAT3 E2F6 REST E2F1 YY1 ELK4 STAT1 GABPA EHF NRF1 EGR1 INSM1 E2F3 EGR2 USF1 E2F4 PAX5
